Gene lists read by software from the paper's tables and supplementary files (Rummagene). Names were converted to human gene symbols, whatever the organism studied; row order is not kept.

Genes (33): TMEM100 C6 TPH1 PLA2G2A C2CD4A PLCXD3 DSP MT-ND5 KCNQ1 PTH2R DRC11 OAF PIK3C2G C7 BRINP3 PROX1 MBP SEMA3A BATF PKHD1L1 PCDH12 MT-ND1 UBXN10 CDH2 SALL1 MMP10 PAPPA2 NTS KRT7 ADAMTSL2 GATA3 HRH2 KIT
Column: v1.xml-Table_1-Significant_Valve_vs_Non-Valve_Genes

Paper: PMC5740028
